Gene lists read by software from the paper's tables and supplementary files (Rummagene). Names were converted to human gene symbols, whatever the organism studied; row order is not kept.

Genes (68): ADA, ARTN, AXIN1, CCL11, CCL13, CCL19, CCL2, CCL20, CCL23, CCL25, CCL28, CCL3, CCL7, CCL8, CD244, CD274, CD40, CD5, CD6, CD8A, CDCP1, CSF1, CST5, CXCL1, CXCL10, CXCL11, CXCL5, CXCL6, DNER, FGF19, GDNF, HGF, IL10, IL10RA, IL10RB, IL12B, IL13, IL17A, IL17C, IL18, IL2, IL20RA, IL2RB, IL4, IL5, IL6, IL7, KITLG, LIF, LIFR, LTA, MMP10, NGF, NRTN, NTF3, OSM, SIRT2, SLAMF1, STAMBP, SULT1A1, TNF, TNFRSF11B, TNFRSF9, TNFSF10, TNFSF11, TNFSF12, TNFSF14, TSLP
Column: 10753_2023_1801_MOESM1_ESM.docx-0-Supplemental_Table_1_O-link_Target_96_Inflammatory_Markers_in_Serum_1
Caption: Supplementary file1 (DOCX 194 KB)

Paper: PMC10025056
